Paper: PMC5517040 (part 2 of 40)
Gene lists read by software from the paper's tables and supplementary files (Rummagene). Names were converted to human gene symbols, whatever the organism studied; row order is not kept.

Column: pcbi.1005633.s004.xlsx-Table_S2-Unnamed_87
Caption: different, e.g., there were 1553 sDNB genes for adult s7, 696 for adult s5 (**S2 Table**)  sDNB and early-warning signals based on single sample.(XLSX)  Click here for additional data file
Genes (9): NRIP1, PML, FZD6, CUL1, GINS2, SLC38A6, ZBP1, DNAJA2, TRAFD1

Column: pcbi.1005633.s004.xlsx-Table_S2-Unnamed_88
Caption: different, e.g., there were 1553 sDNB genes for adult s7, 696 for adult s5 (**S2 Table**)  sDNB and early-warning signals based on single sample.(XLSX)  Click here for additional data file
Genes (9): STX11, RCAN1, CHD1, ZNF430, RDX, N4BP1, TRIM14, TREX1, SERPINE1

Column: pcbi.1005633.s004.xlsx-Table_S2-Unnamed_89
Caption: different, e.g., there were 1553 sDNB genes for adult s7, 696 for adult s5 (**S2 Table**)  sDNB and early-warning signals based on single sample.(XLSX)  Click here for additional data file
Genes (9): LMNB1, OASL, SERPINH1, FAXDC2, HBE1, DUSP5, NUDT3, ASGR2, TRIM22

Column: pcbi.1005633.s004.xlsx-Table_S2-Unnamed_90
Caption: different, e.g., there were 1553 sDNB genes for adult s7, 696 for adult s5 (**S2 Table**)  sDNB and early-warning signals based on single sample.(XLSX)  Click here for additional data file
Genes (9): MICB, ECI1, APOL6, IGFBP4, P2RX7, CD69, AFF1, NMI, SMCO4

Column: pcbi.1005633.s004.xlsx-Table_S2-Unnamed_91
Caption: different, e.g., there were 1553 sDNB genes for adult s7, 696 for adult s5 (**S2 Table**)  sDNB and early-warning signals based on single sample.(XLSX)  Click here for additional data file
Genes (9): LRP12, WASHC4, TMEM123, MR1, IGSF6, RTP4, KIAA0319L, CHL1, PODXL

Column: pcbi.1005633.s004.xlsx-Table_S2-Unnamed_92
Caption: different, e.g., there were 1553 sDNB genes for adult s7, 696 for adult s5 (**S2 Table**)  sDNB and early-warning signals based on single sample.(XLSX)  Click here for additional data file
Genes (9): SRGAP2, TCN2, ZNF22, IFT56, SIGLEC1, TMCO1, NQO1, TCF7L2, SP140

Column: pcbi.1005633.s004.xlsx-Table_S2-Unnamed_93
Caption: different, e.g., there were 1553 sDNB genes for adult s7, 696 for adult s5 (**S2 Table**)  sDNB and early-warning signals based on single sample.(XLSX)  Click here for additional data file
Genes (9): ERLIN1, RMND1, RPL23, ENSA, PML, VRK2, USP15, P2RY14, ARK2N

Column: pcbi.1005633.s004.xlsx-Table_S2-Unnamed_94
Caption: different, e.g., there were 1553 sDNB genes for adult s7, 696 for adult s5 (**S2 Table**)  sDNB and early-warning signals based on single sample.(XLSX)  Click here for additional data file
Genes (9): VAMP5, CCL7, NDNF, IFIT1, GADD45B, PDGFRA, TREX1, SP100, PEA15

Column: pcbi.1005633.s004.xlsx-Table_S2-Unnamed_95
Caption: different, e.g., there were 1553 sDNB genes for adult s7, 696 for adult s5 (**S2 Table**)  sDNB and early-warning signals based on single sample.(XLSX)  Click here for additional data file
Genes (9): COXFA4, STAT2, S100A13, DNAJA2, L2HGDH, TRAFD1, APOL6, IL1RN, BLVRA

Column: pcbi.1005633.s004.xlsx-Table_S2-Unnamed_96
Caption: different, e.g., there were 1553 sDNB genes for adult s7, 696 for adult s5 (**S2 Table**)  sDNB and early-warning signals based on single sample.(XLSX)  Click here for additional data file
Genes (9): BAMBI, SUB1, SAMHD1, CNP, TRIM14, RCC1, PDCD4, EIF2AK2, ATP6V1G1

Column: pcbi.1005633.s004.xlsx-Table_S2-Unnamed_97
Caption: different, e.g., there were 1553 sDNB genes for adult s7, 696 for adult s5 (**S2 Table**)  sDNB and early-warning signals based on single sample.(XLSX)  Click here for additional data file
Genes (9): FOXA1, CDKN1C, SAMD9, SLC27A3, TAP2, PGAP1, GORASP1, CPPED1, GDI2

Column: pcbi.1005633.s004.xlsx-Table_S2-Unnamed_98
Caption: different, e.g., there were 1553 sDNB genes for adult s7, 696 for adult s5 (**S2 Table**)  sDNB and early-warning signals based on single sample.(XLSX)  Click here for additional data file
Genes (9): CNP, IL15RA, PDHA2, IGFBP2, AIF1, CAPZA2, FAS, GORASP1, TRIM22

Column: pcbi.1005633.s004.xlsx-Table_S2-Unnamed_99
Caption: different, e.g., there were 1553 sDNB genes for adult s7, 696 for adult s5 (**S2 Table**)  sDNB and early-warning signals based on single sample.(XLSX)  Click here for additional data file
Genes (8): CHRNB1, CAPZA2, TOR1B, ERH, RBM3, TPMT, CNP, KPTN

Column: pcbi.1005633.s004.xlsx-Table_S2-Unnamed_100
Caption: different, e.g., there were 1553 sDNB genes for adult s7, 696 for adult s5 (**S2 Table**)  sDNB and early-warning signals based on single sample.(XLSX)  Click here for additional data file
Genes (9): TMED2, CXADR, CERT1, IRAK4, SP140, APOB, SERPING1, SORT1, TOR1A

Column: pcbi.1005633.s004.xlsx-Table_S2-Unnamed_101
Caption: different, e.g., there were 1553 sDNB genes for adult s7, 696 for adult s5 (**S2 Table**)  sDNB and early-warning signals based on single sample.(XLSX)  Click here for additional data file
Genes (9): PLAC8, PHACTR2, DHX58, TMEM62, CCN1, IFIT5, TOR1AIP1, ZNHIT3, RAB5A

Column: pcbi.1005633.s004.xlsx-Table_S2-Unnamed_102
Caption: different, e.g., there were 1553 sDNB genes for adult s7, 696 for adult s5 (**S2 Table**)  sDNB and early-warning signals based on single sample.(XLSX)  Click here for additional data file
Genes (9): WASHC4, CCR2, AFF1, SQLE, PPP3R1, UBE2L6, TOR1B, PSMD4, TMEM35A

Column: pcbi.1005633.s004.xlsx-Table_S2-Unnamed_103
Caption: different, e.g., there were 1553 sDNB genes for adult s7, 696 for adult s5 (**S2 Table**)  sDNB and early-warning signals based on single sample.(XLSX)  Click here for additional data file
Genes (9): C3AR1, TSPAN8, ATG3, NDUFA1, ELF1, UQCRQ, DUSP3, SCARB2, PSME2

Column: pcbi.1005633.s004.xlsx-Table_S2-Unnamed_104
Caption: different, e.g., there were 1553 sDNB genes for adult s7, 696 for adult s5 (**S2 Table**)  sDNB and early-warning signals based on single sample.(XLSX)  Click here for additional data file
Genes (9): TFEC, SERPINA7, RDX, RALB, GLA, CNDP2, TMED2, ZBP1, IFI16

Column: pcbi.1005633.s004.xlsx-Table_S2-Unnamed_105
Caption: different, e.g., there were 1553 sDNB genes for adult s7, 696 for adult s5 (**S2 Table**)  sDNB and early-warning signals based on single sample.(XLSX)  Click here for additional data file
Genes (9): DNAJA1, LILRB4, GAL, TENT5A, ZBP1, MSRB1, PSTPIP2, N4BP1, OASL

Column: pcbi.1005633.s004.xlsx-Table_S2-Unnamed_106
Caption: different, e.g., there were 1553 sDNB genes for adult s7, 696 for adult s5 (**S2 Table**)  sDNB and early-warning signals based on single sample.(XLSX)  Click here for additional data file
Genes (9): VAMP3, OMG, LPAR1, TBCC, STX17, ATF5, MYL6, PSD3, CTSL

Column: pcbi.1005633.s004.xlsx-Table_S2-Unnamed_107
Caption: different, e.g., there were 1553 sDNB genes for adult s7, 696 for adult s5 (**S2 Table**)  sDNB and early-warning signals based on single sample.(XLSX)  Click here for additional data file
Genes (9): TAX1BP1, LAP3, TDRD7, PEG3, IRF1, AIM2, DHX58, LYRM2, APOL3

Column: pcbi.1005633.s004.xlsx-Table_S2-Unnamed_108
Caption: different, e.g., there were 1553 sDNB genes for adult s7, 696 for adult s5 (**S2 Table**)  sDNB and early-warning signals based on single sample.(XLSX)  Click here for additional data file
Genes (9): SNRPF, GLRX, GCH1, CHD1, MAGT1, EIF2AK2, JAK2, GLTP, GSDMD

Column: pcbi.1005633.s004.xlsx-Table_S2-Unnamed_109
Caption: different, e.g., there were 1553 sDNB genes for adult s7, 696 for adult s5 (**S2 Table**)  sDNB and early-warning signals based on single sample.(XLSX)  Click here for additional data file
Genes (9): CH25H, DNAJA1, TOR1A, CYBB, ALDH3B1, MX2, ZBP1, APOL1, FERMT2

Column: pcbi.1005633.s004.xlsx-Table_S2-Unnamed_110
Caption: different, e.g., there were 1553 sDNB genes for adult s7, 696 for adult s5 (**S2 Table**)  sDNB and early-warning signals based on single sample.(XLSX)  Click here for additional data file
Genes (9): ELF1, HESX1, IL1RN, DNAJB14, KIAA0319L, PSMA6, ZNF552, APOC1, LILRB1

Column: pcbi.1005633.s004.xlsx-Table_S2-Unnamed_111
Caption: different, e.g., there were 1553 sDNB genes for adult s7, 696 for adult s5 (**S2 Table**)  sDNB and early-warning signals based on single sample.(XLSX)  Click here for additional data file
Genes (9): GCH1, ZNF430, PBK, SCMH1, LAMP3, FAS, GTPBP2, SCRN3, FANCA

Column: pcbi.1005633.s004.xlsx-Table_S2-Unnamed_112
Caption: different, e.g., there were 1553 sDNB genes for adult s7, 696 for adult s5 (**S2 Table**)  sDNB and early-warning signals based on single sample.(XLSX)  Click here for additional data file
Genes (9): OAS2, CLIC1, OASL, GAD1, C1QA, TUSC3, JAK2, PML, BLOC1S1

Column: pcbi.1005633.s004.xlsx-Table_S2-Unnamed_113
Caption: different, e.g., there were 1553 sDNB genes for adult s7, 696 for adult s5 (**S2 Table**)  sDNB and early-warning signals based on single sample.(XLSX)  Click here for additional data file
Genes (9): SMCO4, ACSL4, DCLRE1C, DRAP1, LAPTM4B, IFIT3, RUBCN, AP1S2, LYZ

Column: pcbi.1005633.s004.xlsx-Table_S2-Unnamed_114
Caption: different, e.g., there were 1553 sDNB genes for adult s7, 696 for adult s5 (**S2 Table**)  sDNB and early-warning signals based on single sample.(XLSX)  Click here for additional data file
Genes (9): FRK, ERO1A, MAD2L1BP, NPTX1, NFIL3, GIPC2, CHMP5, IL1RN, IFI6

Column: pcbi.1005633.s004.xlsx-Table_S2-Unnamed_115
Caption: different, e.g., there were 1553 sDNB genes for adult s7, 696 for adult s5 (**S2 Table**)  sDNB and early-warning signals based on single sample.(XLSX)  Click here for additional data file
Genes (9): NAV2, CYBB, FZD1, IGF2BP3, LILRB1, ADCK2, RUBCN, PRRG4, TLK1

Column: pcbi.1005633.s004.xlsx-Table_S2-Unnamed_116
Caption: different, e.g., there were 1553 sDNB genes for adult s7, 696 for adult s5 (**S2 Table**)  sDNB and early-warning signals based on single sample.(XLSX)  Click here for additional data file
Genes (9): TMEM255A, SAT1, LRCH1, SP110, TNFAIP6, HNRNPC, CCN2, AKR1C1, WARS1

Column: pcbi.1005633.s004.xlsx-Table_S2-Unnamed_117
Caption: different, e.g., there were 1553 sDNB genes for adult s7, 696 for adult s5 (**S2 Table**)  sDNB and early-warning signals based on single sample.(XLSX)  Click here for additional data file
Genes (9): EIF2AK2, WARS1, GORASP1, GNG12, SLIRP, IFIH1, CTSL, TRIM27, ELK4

Column: pcbi.1005633.s004.xlsx-Table_S2-Unnamed_118
Caption: different, e.g., there were 1553 sDNB genes for adult s7, 696 for adult s5 (**S2 Table**)  sDNB and early-warning signals based on single sample.(XLSX)  Click here for additional data file
Genes (9): CCRL2, BST2, NRIP3, PRDX1, PPP4R2, IFIT5, TNFAIP3, SIK1, IFI35

Column: pcbi.1005633.s004.xlsx-Table_S2-Unnamed_119
Caption: different, e.g., there were 1553 sDNB genes for adult s7, 696 for adult s5 (**S2 Table**)  sDNB and early-warning signals based on single sample.(XLSX)  Click here for additional data file
Genes (8): RAD51AP1, SLC31A2, STAT1, SP110, TMEM62, GBP1, PGK1, IL1RN

Column: pcbi.1005633.s004.xlsx-Table_S2-Unnamed_120
Caption: different, e.g., there were 1553 sDNB genes for adult s7, 696 for adult s5 (**S2 Table**)  sDNB and early-warning signals based on single sample.(XLSX)  Click here for additional data file
Genes (9): IFI35, BLOC1S1, ARHGEF10L, RSL24D1, ALDH1A2, GADD45B, HINT1, DHX58, GSDMD

Column: pcbi.1005633.s004.xlsx-Table_S2-Unnamed_121
Caption: different, e.g., there were 1553 sDNB genes for adult s7, 696 for adult s5 (**S2 Table**)  sDNB and early-warning signals based on single sample.(XLSX)  Click here for additional data file
Genes (9): BST2, TMEM156, TREX1, CALU, C3AR1, EVI2A, STX7, EIF2AK2, LAMP3

Column: pcbi.1005633.s004.xlsx-Table_S2-Unnamed_122
Caption: different, e.g., there were 1553 sDNB genes for adult s7, 696 for adult s5 (**S2 Table**)  sDNB and early-warning signals based on single sample.(XLSX)  Click here for additional data file
Genes (9): CMTR1, CKS2, ASGR2, LOXL1, SCO2, PGK1, S100A8, EGR2, IRF9

Column: pcbi.1005633.s004.xlsx-Table_S2-Unnamed_123
Caption: different, e.g., there were 1553 sDNB genes for adult s7, 696 for adult s5 (**S2 Table**)  sDNB and early-warning signals based on single sample.(XLSX)  Click here for additional data file
Genes (9): RPL12, RTP4, IGF2BP3, KCNIP2, DHX58, GTPBP2, RNFT1, NCAPG, CHMP5

Column: pcbi.1005633.s004.xlsx-Table_S2-Unnamed_124
Caption: different, e.g., there were 1553 sDNB genes for adult s7, 696 for adult s5 (**S2 Table**)  sDNB and early-warning signals based on single sample.(XLSX)  Click here for additional data file
Genes (9): RALB, SIGLEC1, IFIT5, CAMK1D, WARS1, HMGN5, HACD3, CCNA1, OASL

Column: pcbi.1005633.s004.xlsx-Table_S2-Unnamed_125
Caption: different, e.g., there were 1553 sDNB genes for adult s7, 696 for adult s5 (**S2 Table**)  sDNB and early-warning signals based on single sample.(XLSX)  Click here for additional data file
Genes (9): PLAUR, DUSP5, TIMM10, CKS2, TRIM14, H3C1, AKAP7, NME1, FXYD6

Column: pcbi.1005633.s004.xlsx-Table_S2-Unnamed_126
Caption: different, e.g., there were 1553 sDNB genes for adult s7, 696 for adult s5 (**S2 Table**)  sDNB and early-warning signals based on single sample.(XLSX)  Click here for additional data file
Genes (9): TOX3, FANCA, PDGFRL, FXR1, DUSP3, FA2H, KIAA0040, RP2, MLH3

Column: pcbi.1005633.s004.xlsx-Table_S2-Unnamed_127
Caption: different, e.g., there were 1553 sDNB genes for adult s7, 696 for adult s5 (**S2 Table**)  sDNB and early-warning signals based on single sample.(XLSX)  Click here for additional data file
Genes (9): BST2, ISG20, PFDN5, JAK2, PLCB4, NT5C2, RPN1, CXCL9, DHX58

Column: pcbi.1005633.s004.xlsx-Table_S2-Unnamed_128
Caption: different, e.g., there were 1553 sDNB genes for adult s7, 696 for adult s5 (**S2 Table**)  sDNB and early-warning signals based on single sample.(XLSX)  Click here for additional data file
Genes (9): MAP2K6, NTS, ATG3, PGK1, AKR1A1, CMKLR1, ERH, MX2, AFF1

Column: pcbi.1005633.s004.xlsx-Table_S2-Unnamed_129
Caption: different, e.g., there were 1553 sDNB genes for adult s7, 696 for adult s5 (**S2 Table**)  sDNB and early-warning signals based on single sample.(XLSX)  Click here for additional data file
Genes (8): IFIH1, NUDT3, PHF11, C3AR1, DCT, IFIT5, IFIT3, NDUFV2

Column: pcbi.1005633.s004.xlsx-Table_S2-Unnamed_130
Caption: different, e.g., there were 1553 sDNB genes for adult s7, 696 for adult s5 (**S2 Table**)  sDNB and early-warning signals based on single sample.(XLSX)  Click here for additional data file
Genes (9): LAP3, LDHA, LHFPL2, RNFT1, MICB, CHMP5, IRAK4, SOCS3, CYBB

Column: pcbi.1005633.s004.xlsx-Table_S2-Unnamed_131
Caption: different, e.g., there were 1553 sDNB genes for adult s7, 696 for adult s5 (**S2 Table**)  sDNB and early-warning signals based on single sample.(XLSX)  Click here for additional data file
Genes (9): PSMB9, DNAJA2, APOL1, NT5C2, TOP1, ATF5, STXBP1, ETV6, CHMP5

Column: pcbi.1005633.s004.xlsx-Table_S2-Unnamed_132
Caption: different, e.g., there were 1553 sDNB genes for adult s7, 696 for adult s5 (**S2 Table**)  sDNB and early-warning signals based on single sample.(XLSX)  Click here for additional data file
Genes (9): ANXA5, SAMHD1, CMTR1, NNMT, CCL7, SCN1A, EPB41L5, SCO2, KCNG2

Column: pcbi.1005633.s004.xlsx-Table_S2-Unnamed_133
Caption: different, e.g., there were 1553 sDNB genes for adult s7, 696 for adult s5 (**S2 Table**)  sDNB and early-warning signals based on single sample.(XLSX)  Click here for additional data file
Genes (9): STX7, ASB8, HPCAL4, HLA-DMA, LPL, CLEC2B, NBN, PLPP3, RTCB

Column: pcbi.1005633.s004.xlsx-Table_S2-Unnamed_134
Caption: different, e.g., there were 1553 sDNB genes for adult s7, 696 for adult s5 (**S2 Table**)  sDNB and early-warning signals based on single sample.(XLSX)  Click here for additional data file
Genes (9): PAWR, GTPBP2, EVI2A, KRT38, IFI16, DDX50, VAMP3, USP25, PRDM1

Column: pcbi.1005633.s004.xlsx-Table_S2-Unnamed_135
Caption: different, e.g., there were 1553 sDNB genes for adult s7, 696 for adult s5 (**S2 Table**)  sDNB and early-warning signals based on single sample.(XLSX)  Click here for additional data file
Genes (9): MX2, DESI1, GCNT2, IFIH1, BST2, CASP7, IGFBP6, NUDT2, DCLRE1C

Column: pcbi.1005633.s004.xlsx-Table_S2-Unnamed_136
Caption: different, e.g., there were 1553 sDNB genes for adult s7, 696 for adult s5 (**S2 Table**)  sDNB and early-warning signals based on single sample.(XLSX)  Click here for additional data file
Genes (8): NDUFB6, OAS2, LYRM2, IL1RN, CENPF, NLGN1, CASP7, ASGR2

Column: pcbi.1005633.s004.xlsx-Table_S2-Unnamed_137
Caption: different, e.g., there were 1553 sDNB genes for adult s7, 696 for adult s5 (**S2 Table**)  sDNB and early-warning signals based on single sample.(XLSX)  Click here for additional data file
Genes (9): PLAAT2, ANXA5, RPS20, TDRD7, USP15, TMEM62, APOL6, ACOT7, PGK1

Column: pcbi.1005633.s004.xlsx-Table_S2-Unnamed_138
Caption: different, e.g., there were 1553 sDNB genes for adult s7, 696 for adult s5 (**S2 Table**)  sDNB and early-warning signals based on single sample.(XLSX)  Click here for additional data file
Genes (9): DBF4B, COX7A2, TDRD7, LSM3, PHF11, H2BC17, FGA, NKIRAS2, NIT1

Column: pcbi.1005633.s004.xlsx-Table_S2-Unnamed_139
Caption: different, e.g., there were 1553 sDNB genes for adult s7, 696 for adult s5 (**S2 Table**)  sDNB and early-warning signals based on single sample.(XLSX)  Click here for additional data file
Genes (9): EVI2A, STX17, IRAK4, PRKAG2, PAQR5, ATP5ME, TGS1, PLSCR1, LSM7

Column: pcbi.1005633.s004.xlsx-Table_S2-Unnamed_140
Caption: different, e.g., there were 1553 sDNB genes for adult s7, 696 for adult s5 (**S2 Table**)  sDNB and early-warning signals based on single sample.(XLSX)  Click here for additional data file
Genes (9): IFI16, SMARCA1, DAPP1, SIGLEC1, PTPRN2, ZNF91, FUT4, DRAP1, DNAJB14

Column: pcbi.1005633.s004.xlsx-Table_S2-Unnamed_141
Caption: different, e.g., there were 1553 sDNB genes for adult s7, 696 for adult s5 (**S2 Table**)  sDNB and early-warning signals based on single sample.(XLSX)  Click here for additional data file
Genes (9): DDAH1, STAT2, PSMB8, KLF5, CD59, LAIR1, TAX1BP1, CAPZA2, RBX1

Column: pcbi.1005633.s004.xlsx-Table_S2-Unnamed_142
Caption: different, e.g., there were 1553 sDNB genes for adult s7, 696 for adult s5 (**S2 Table**)  sDNB and early-warning signals based on single sample.(XLSX)  Click here for additional data file
Genes (9): SPC25, LMO2, CNP, PDP1, LMNB1, COPS2, GSTK1, BST2, ISG20

Column: pcbi.1005633.s004.xlsx-Table_S2-Unnamed_143
Caption: different, e.g., there were 1553 sDNB genes for adult s7, 696 for adult s5 (**S2 Table**)  sDNB and early-warning signals based on single sample.(XLSX)  Click here for additional data file
Genes (9): STX11, RND3, EXOSC9, RIGI, MAP2K6, SP110, SIK1, MYH2, LILRB4

Column: pcbi.1005633.s004.xlsx-Table_S2-Unnamed_144
Caption: different, e.g., there were 1553 sDNB genes for adult s7, 696 for adult s5 (**S2 Table**)  sDNB and early-warning signals based on single sample.(XLSX)  Click here for additional data file
Genes (9): TFPI2, SP110, CCNJ, ELK4, QPCTL, SUB1, RGL1, PLAUR, ZBP1

Column: pcbi.1005633.s004.xlsx-Table_S2-Unnamed_145
Caption: different, e.g., there were 1553 sDNB genes for adult s7, 696 for adult s5 (**S2 Table**)  sDNB and early-warning signals based on single sample.(XLSX)  Click here for additional data file
Genes (9): ATOX1, GTPBP2, SAT1, SLC68A1, IFI35, DUSP3, MAGOH, FKBP14, IFIT3

Column: pcbi.1005633.s004.xlsx-Table_S2-Unnamed_146
Caption: different, e.g., there were 1553 sDNB genes for adult s7, 696 for adult s5 (**S2 Table**)  sDNB and early-warning signals based on single sample.(XLSX)  Click here for additional data file
Genes (9): GABPA, MZB1, ERBB3, STK16, TFEC, PJA2, KLF5, NPC2, STK3

Column: pcbi.1005633.s004.xlsx-Table_S2-Unnamed_147
Caption: different, e.g., there were 1553 sDNB genes for adult s7, 696 for adult s5 (**S2 Table**)  sDNB and early-warning signals based on single sample.(XLSX)  Click here for additional data file
Genes (9): CPEB3, DNAJA2, CHRNB1, FAT1, SP100, STAT2, TNFAIP6, RPL39L, RPS3

Column: pcbi.1005633.s004.xlsx-Table_S2-Unnamed_148
Caption: different, e.g., there were 1553 sDNB genes for adult s7, 696 for adult s5 (**S2 Table**)  sDNB and early-warning signals based on single sample.(XLSX)  Click here for additional data file
Genes (9): CASP1, SOBP, SCO2, SUPT4H1, NRIP1, MAGEA1, BST2, SLK, OAS2

Column: pcbi.1005633.s004.xlsx-Table_S2-Unnamed_149
Caption: different, e.g., there were 1553 sDNB genes for adult s7, 696 for adult s5 (**S2 Table**)  sDNB and early-warning signals based on single sample.(XLSX)  Click here for additional data file
Genes (9): PTPRN2, TMEM140, IFIT2, PRPF39, FADS1, CCDC102B, MILR1, ZNF430, PHLDA2

Column: pcbi.1005633.s004.xlsx-Table_S2-Unnamed_150
Caption: different, e.g., there were 1553 sDNB genes for adult s7, 696 for adult s5 (**S2 Table**)  sDNB and early-warning signals based on single sample.(XLSX)  Click here for additional data file
Genes (9): ATP6V1G1, TFPI2, CTSS, NR2F2, RSAD2, RGS1, VMP1, ANOS1, TTI1

Column: pcbi.1005633.s004.xlsx-Table_S2-Unnamed_151
Caption: different, e.g., there were 1553 sDNB genes for adult s7, 696 for adult s5 (**S2 Table**)  sDNB and early-warning signals based on single sample.(XLSX)  Click here for additional data file
Genes (9): PRDX1, ASGR2, KIAA0319L, DNPH1, TOR1B, STAT1, GCNT1, DUSP6, CCRL2

Column: pcbi.1005633.s004.xlsx-Table_S2-Unnamed_152
Caption: different, e.g., there were 1553 sDNB genes for adult s7, 696 for adult s5 (**S2 Table**)  sDNB and early-warning signals based on single sample.(XLSX)  Click here for additional data file
Genes (9): XAF1, HIGD1A, NID2, GADD45B, MICB, GCH1, ISG15, CERT1, APOH

Column: pcbi.1005633.s004.xlsx-Table_S2-Unnamed_153
Caption: different, e.g., there were 1553 sDNB genes for adult s7, 696 for adult s5 (**S2 Table**)  sDNB and early-warning signals based on single sample.(XLSX)  Click here for additional data file
Genes (9): ZDHHC3, KCNE1, PRPF40A, IFI6, RASGRP3, DNAJA1, LUM, FAS, CCL2

Column: pcbi.1005633.s004.xlsx-Table_S2-Unnamed_154
Caption: different, e.g., there were 1553 sDNB genes for adult s7, 696 for adult s5 (**S2 Table**)  sDNB and early-warning signals based on single sample.(XLSX)  Click here for additional data file
Genes (9): DBF4B, CDC27, NUP214, CD40, RIF1, RNFT1, GSDMD, TYR, IRF9

Column: pcbi.1005633.s004.xlsx-Table_S2-Unnamed_155
Caption: different, e.g., there were 1553 sDNB genes for adult s7, 696 for adult s5 (**S2 Table**)  sDNB and early-warning signals based on single sample.(XLSX)  Click here for additional data file
Genes (9): ENSA, IFT81, LPAR6, MAP2K6, WAC, CASP10, MYOF, SLC27A3, SAMD9

Column: pcbi.1005633.s004.xlsx-Table_S2-Unnamed_156
Caption: different, e.g., there were 1553 sDNB genes for adult s7, 696 for adult s5 (**S2 Table**)  sDNB and early-warning signals based on single sample.(XLSX)  Click here for additional data file
Genes (9): CAPZA2, C6orf62, FN1, HERC5, KIAA0930, LTBR, PSMA4, CHD1, SCNN1B

Column: pcbi.1005633.s004.xlsx-Table_S2-Unnamed_157
Caption: different, e.g., there were 1553 sDNB genes for adult s7, 696 for adult s5 (**S2 Table**)  sDNB and early-warning signals based on single sample.(XLSX)  Click here for additional data file
Genes (9): CASP10, ACOT9, DHX58, SMCO4, VPS9D1, NDUFB3, PHLDA2, LPAR6, NASP

Column: pcbi.1005633.s004.xlsx-Table_S2-Unnamed_158
Caption: different, e.g., there were 1553 sDNB genes for adult s7, 696 for adult s5 (**S2 Table**)  sDNB and early-warning signals based on single sample.(XLSX)  Click here for additional data file
Genes (8): MTHFD2, RNF128, COL8A2, TM4SF1, JAK2, ACVRL1, SERPING1, IRF7

Column: pcbi.1005633.s004.xlsx-Table_S2-Unnamed_159
Caption: different, e.g., there were 1553 sDNB genes for adult s7, 696 for adult s5 (**S2 Table**)  sDNB and early-warning signals based on single sample.(XLSX)  Click here for additional data file
Genes (9): OAS1, MX2, FIS1, SEC22B, SLC7A11, ISG15, PARP11, RAB33B, DNAJA1

Column: pcbi.1005633.s004.xlsx-Table_S2-Unnamed_160
Caption: different, e.g., there were 1553 sDNB genes for adult s7, 696 for adult s5 (**S2 Table**)  sDNB and early-warning signals based on single sample.(XLSX)  Click here for additional data file
Genes (9): CHMP5, BMPR2, TRIM14, PLAGL1, BIK, GPD2, IFI44, TOR1AIP1, NMU

Column: pcbi.1005633.s004.xlsx-Table_S2-Unnamed_161
Caption: different, e.g., there were 1553 sDNB genes for adult s7, 696 for adult s5 (**S2 Table**)  sDNB and early-warning signals based on single sample.(XLSX)  Click here for additional data file
Genes (9): GLRA1, SCO2, EPB41L3, ADAP2, BCHE, AIDA, RIPK1, FAM32A, TMEM140

Column: pcbi.1005633.s004.xlsx-Table_S2-Unnamed_162
Caption: different, e.g., there were 1553 sDNB genes for adult s7, 696 for adult s5 (**S2 Table**)  sDNB and early-warning signals based on single sample.(XLSX)  Click here for additional data file
Genes (9): MRPL13, TRIM22, ZBP1, AURKB, DCLRE1C, GPR50, WARS1, RGL1, RTP4

Column: pcbi.1005633.s004.xlsx-Table_S2-Unnamed_163
Caption: different, e.g., there were 1553 sDNB genes for adult s7, 696 for adult s5 (**S2 Table**)  sDNB and early-warning signals based on single sample.(XLSX)  Click here for additional data file
Genes (9): MT1E, ZNF136, STX7, SERPINB2, AHCY, CTSS, IRF7, ETV6, UBE2L6

Column: pcbi.1005633.s004.xlsx-Table_S2-Unnamed_164
Caption: different, e.g., there were 1553 sDNB genes for adult s7, 696 for adult s5 (**S2 Table**)  sDNB and early-warning signals based on single sample.(XLSX)  Click here for additional data file
Genes (9): SLAMF8, PPIC, ARK2N, PRDM13, PSEN2, SP110, IFIT3, TFEC, TMEM140

Column: pcbi.1005633.s004.xlsx-Table_S2-Unnamed_165
Caption: different, e.g., there were 1553 sDNB genes for adult s7, 696 for adult s5 (**S2 Table**)  sDNB and early-warning signals based on single sample.(XLSX)  Click here for additional data file
Genes (9): TAGLN, OSMR, DEFB126, CIAO1, RTN4, MRPL42, NBN, USP15, NRIP1

Column: pcbi.1005633.s004.xlsx-Table_S2-Unnamed_166
Caption: different, e.g., there were 1553 sDNB genes for adult s7, 696 for adult s5 (**S2 Table**)  sDNB and early-warning signals based on single sample.(XLSX)  Click here for additional data file
Genes (8): ATOX1, KIAA0040, H4C8, ORC1, ASGR2, IRAK4, VAMP5, KLRC4

Column: pcbi.1005633.s004.xlsx-Table_S2-Unnamed_167
Caption: different, e.g., there were 1553 sDNB genes for adult s7, 696 for adult s5 (**S2 Table**)  sDNB and early-warning signals based on single sample.(XLSX)  Click here for additional data file
Genes (9): SLC12A8, PDK1, BFAR, ABCG2, CTBS, GBP1, SNTB1, GM2A, RPS24

Column: pcbi.1005633.s004.xlsx-Table_S2-Unnamed_168
Caption: different, e.g., there were 1553 sDNB genes for adult s7, 696 for adult s5 (**S2 Table**)  sDNB and early-warning signals based on single sample.(XLSX)  Click here for additional data file
Genes (8): HERC3, GM2A, ELF1, IRF2, RPS27L, DRAP1, PMEL, IGSF6

Column: pcbi.1005633.s004.xlsx-Table_S2-Unnamed_169
Caption: different, e.g., there were 1553 sDNB genes for adult s7, 696 for adult s5 (**S2 Table**)  sDNB and early-warning signals based on single sample.(XLSX)  Click here for additional data file
Genes (9): SCD, KIF4A, AKIRIN1, TMEM177, IFIH1, XAF1, CMTR1, SNTB1, RPL11

Column: pcbi.1005633.s004.xlsx-Table_S2-Unnamed_170
Caption: different, e.g., there were 1553 sDNB genes for adult s7, 696 for adult s5 (**S2 Table**)  sDNB and early-warning signals based on single sample.(XLSX)  Click here for additional data file
Genes (9): IFI16, PLA2G7, ZIC1, CASP1, APOA2, BLOC1S1, RIGI, DENND1A, TLR8

Column: pcbi.1005633.s004.xlsx-Table_S2-Unnamed_171
Caption: different, e.g., there were 1553 sDNB genes for adult s7, 696 for adult s5 (**S2 Table**)  sDNB and early-warning signals based on single sample.(XLSX)  Click here for additional data file
Genes (9): AP1S2, DNPH1, DESI1, TRIM21, ATG7, SIK1, POLE2, PSME2, LTBR

Column: pcbi.1005633.s004.xlsx-Table_S2-Unnamed_172
Caption: different, e.g., there were 1553 sDNB genes for adult s7, 696 for adult s5 (**S2 Table**)  sDNB and early-warning signals based on single sample.(XLSX)  Click here for additional data file
Genes (9): TMEM255A, CASP1, RALB, VEGFA, TRIM38, ACSL4, PHF11, VRK2, SAMD9

Column: pcbi.1005633.s004.xlsx-Table_S2-Unnamed_173
Caption: different, e.g., there were 1553 sDNB genes for adult s7, 696 for adult s5 (**S2 Table**)  sDNB and early-warning signals based on single sample.(XLSX)  Click here for additional data file
Genes (9): AMBP, DDX60, OAS2, IL10, IRF7, BST2, IRF9, ZNHIT1, SLC27A3

Column: pcbi.1005633.s004.xlsx-Table_S2-Unnamed_174
Caption: different, e.g., there were 1553 sDNB genes for adult s7, 696 for adult s5 (**S2 Table**)  sDNB and early-warning signals based on single sample.(XLSX)  Click here for additional data file
Genes (9): IFNGR1, CD86, CAPZA2, GYG1, IFIT2, CTSB, SPTLC2, EXO5, PAICS

Column: pcbi.1005633.s004.xlsx-Table_S2-Unnamed_175
Caption: different, e.g., there were 1553 sDNB genes for adult s7, 696 for adult s5 (**S2 Table**)  sDNB and early-warning signals based on single sample.(XLSX)  Click here for additional data file
Genes (9): TIMM10, MRPS18C, FGL2, XAF1, CASP5, IFIT1, GSTZ1, CPS1, RAB5A
